Paper: PMC9464863
Source: Rummagene, which extracts columns of genes from supplementary tables. Genes are given as human symbols even where the study used another organism, and not in the table's order.

Column: Table4.XLSX-Proteins-Gene_ID
Caption: Click here for additional data file
Genes (628): ADAMTS13, PCSK1N, MMRN2, CALU, COL11A2, CFH, CLEC3B, VIM, ZNF518B, GSN, OAF, POTEJ, EXT2, CPN1, LYZ, ECH1, TXN, PAMR1, LOXL3, CTSD, TGFBR3, INHBC, C3, GAL3ST1, C9, F13A1, PCSK6, SERPINA1, ANG, TLN1, GRN, ADAM10, SHH, PDCD6, FLNA, CST3, MYH9, MFAP5, PON3, CHGB, ENOX2, HPR, SPP2, SCG2, HSPA5, LOC102724971, HSP90AB1, GNPTG, PSMA3, SNED1, TNFAIP6, ITIH4, FBN1, PSMB8, FAM177A1, TNN, SHBG, DKK3, APOD, IGFBP7, YWHAZ, GOLM1, TPM4, KRTDAP, COL18A1, RPL18, MGP, FGG, APOL1, RAB5C, GCA, PRKCSH, CMAS, BMP1, MASP1, PSMA4, POSTN, TF, CRHBP, HGFAC, NRP1, VPS35L, ZG16, APCS, C8G, CD99, AKAP6, F8, A2M, ATP6AP1, RNASE1, OIT3, HYOU1, CES2, CPS1, ADAMTSL4, COL6A3, LOXL1, VCP, ALG1, TTLL3, ITGB3, FTL, CTSC, PLEK, IGFBP3, CDC42BPB, QPCT, CANX, F9, PSMB7, PLA1A, CFL1, FGA, PSMA5, DSTN, ADAMDEC1, GHRL, HMCN2, CCDC148, RPS9, PAK2, AKR1B10, APOA5, KRT5, P4HB, ITGA2, CFHR2, VTN, S100P, CFP, CFHR3, PF4, CHGA, LMAN1, COL6A2, C7, LTF, FCN3, SKP1, CCN2, CLU, RBP4, TGFBI, LRP4, C6, EFEMP2, ITIH1, CD5L, NCAM1, REEP6, PCYOX1, APOA1, LCAT, LGALS1, RHPN2, HEXB, APOA2, KLKB1, NRP2, HPX, HEXA, GPLD1, PSAT1, HPSE, APOC1, BPIFB1, PSMB1, ANGPTL3, KRT1, C5, CDH1, SAE1, DNAJB11, CILP2, KNG1, CRP, CTSB, YWHAB, IGFBP5, MMP2, RARRES2, PDGFC, CD109, CYTL1, AFM, KRT2, ADIPOQ, PLOD1, DCXR, KRT6B, LPL, FGL1, PSMB5, ENTPD5, THBS4, CLSTN1, AIMP1, CAPNS1, CFHR1, DMP1, INHBE, PDIA3, RELN, RPS18, TREML1, C6orf120, VASP, C8B, KRT17, TKT, EFEMP1, SBSN, ACTC1, FCGBP, PAM, SERPINE1, GART, AZU1, TUBA1A, SERPINF2, AKR1C2, SEMA3B, CNDP1, EIF6, GPX3, ALDH1A1, SAA1, PKM, FCN2, F12, APOC3, HTRA1, CLIC1, YWHAE, F7, GLG1, STAB1, RPS27A, APOC2, PZP, XYLT2, UGGT1, APOM, PDGFA, ILF2, COQ4, AKAP12, WFIKKN2, ST6GAL1, TAGLN2, IGF2R, RETN, F11, ARSG, TFPI, PSMA6, PSMB4, PHB1, CD14, GDF2, COL5A1, ARF3, ANGPTL6, RHOA, PCOLCE, DDX60, OGN, NID1, PCDH12, COLEC11, C1QB, APOE, OLFML3, PRG3, RPLP2, IGFBP4, CFD, ANTXR1, PCOLCE2, EHD1, ECM1, PPM1B, SFTPB, SAA2, GOLIM4, APOF, VGF, GANAB, PTBP1, PKDCC, HABP2, CORO1A, PLG, FAT1, LMNB1, CD59, VWF, FLT4, EEF2, LTBP4, SCG3, FGB, STAT1, ACTN1, ORM1, MASTL, RNASE4, EIF5A, RAB14, SPARCL1, SIL1, APP, NOTCH2, SPARC, TIMP3, CSPG4, CCDC121, IGLL5, C16orf89, ITIH5, LAMA2, CTSA, FSCN1, HBG2, CLEC11A, SPP1, CDC42, COL6A1, TUBA4A, SRI, METRNL, HSP90AA1, TSKU, UGP2, PF4V1, BTD, PON1, YWHAG, PPBP, AEBP1, SVEP1, SERPINC1, RCN1, DPT, CFB, ASPN, LGMN, LGALS3, OMD, EPX, CP, HSPG2, ARID4B, TCN2, PSMA7, AGT, IGFBP1, MMRN1, ALB, GAL, CAT, C1QC, FSTL1, F5, PSMD2, KRT9, PABPC1, MST1, HP, FBLN5, HPN, MINPP1, THBS3, AMBP, APOB, PRTN3, SLC26A2, DEFA5, PSAP, CPB2, SERPINA4, FKBP9, LRP1, BCHE, APOH, SERPINA11, COMP, GAPDH, MPO, HGF, CTSF, GLI2, THBS1, ITM2B, ADAM15, PCSK9, IHH, RPS4X, ARHGAP39, C8orf74, LAMB2, SERPINA6, C4BPB, USP5, TPM3, PEF1, ADAMTS2, APMAP, CFI, DMKN, NELL2, MFAP4, IGF2, PROZ, SERPINA10, PSMB10, BLVRB, MAN1A1, KRT14, PI16, VEGFC, COL1A1, PLA2G7, CILP, RPL15, F2, LPA, C1S, HLA-A, ILF3, C1RL, CFHR4, KRT16, ANTXR2, PRAP1, PDIA4, H6PD, ECM2, PROC, CACFD1, PSMA1, EXTL3, QKI, TNC, MARCO, PLTP, ITGA3, NOTUM, IGF1, CETP, SDF4, CPN2, FERMT3, IL1RAP, SERPINI1, YWHAQ, HSP90B1, YWHAH, PXDN, P4HA1, PSMB6, ISLR, C1QTNF3, SERPINA3, USP9X, LILRA3, STAB2, GBE1, VAT1, HAPLN1, C2, MTTP, SERPINA7, CPE, RAB1A, ITLN1, COLEC10, CAMK2B, MGAT1, PSMB2, GP1BA, C1R, ANGPT1, ATP12A, BDP1, VCL, PROS1, APLP1, ACTB, COL12A1, COL4A2, LSR, PSMB3, NUCB2, FRMPD1, C4BPA, LMAN2, HSPB1, SERPIND1, TGFB1, PAPLN, HRG, NTS, CTSW, LRR1, ATP6AP2, MMP14, GNAS, ITGB1, SERPING1, GCG, PDIA6, TTR, PDGFB, CAPN2, C1QA, NUCB1, CRTAC1, NAGLU, ACP5, ANXA5, NOTCH3, C8A, LBP, IGFALS, CTSG, DIPK2A, SAA4, APEH, PTPRF, F13B, FBLN1, ALAD, H2BC1, LUM, CCL5, FBLN2, RCN3, CFHR5, PREX2, LTBP1, ST13, MSN, VCAM1, ITIH3, FAM20C, TPP1, GP5, SERPINE2, KRT10, PGLYRP2, IGFBP2, F10, ANXA1, ASAH1, RAP1B, PIGR, PSMA2, HSPA8, KRT6A, TRPV5, PTX3, COL3A1, UGDH, ITM2A, TRIM23, FETUB, PTGDS, ZBTB37, ACTN4, GOLGA1, CAMP, B2M, PLD4, DAG1, LAMC1, LIPA, LIPG, LSP1, SOD3, TUBB, HLA-C, TGM3, MASP2, PRDX2, CXCL12, PRSS2, LDHB, LAMB1, MEP1A, SLPI, ADAMTSL2, SERPINA5, AZGP1, ITIH2, ORM2, HBB, CALR, SRGN, SORT1, DSG2, GLA, COL10A1, SERPINF1, CPVL, BMP10, MBL2, CELF4, CCL16, CNOT6, FBLN7, A4GALT, EMILIN1, ERBB2, A1BG, ERP44, OSBPL3, HYAL1, SAR1A, POM121L2, AGR2, NDRG4, MAN2A1, TP53BP1, QSOX1, ARHGAP6, LGALS3BP
